Gene lists read by software from the paper's tables and supplementary files (Rummagene). Names were converted to human gene symbols, whatever the organism studied; row order is not kept.

Genes (21): SCP2, DOCK7, ATG4C, PDE4B, DNAJC6, LEPR, LEPROT, LRP8, USP1, AK4, EFCAB7, ANGPTL3, ALG6, CACHD1, RAVER2, KANK4, TMEM125, ROR1, JAK1, PGM1, FOXD3
Column: pone.0126008.s026.xlsx-Feuil1-Gene
Caption: (spotted gar) and teleosts (medaka, tetraodon, stickleback, European eel, Japanese eel) (Fig 5 and **S9 Table**)  Names, references and locations of the genes used in the LEPR synteny analysis (Fig 5).(XLSX)  Click here for additional data file

Paper: PMC4422726
